Paper: PMC12896996
Gene lists read by software from the paper's tables and supplementary files (Rummagene). Names were converted to human gene symbols, whatever the organism studied; row order is not kept.

Column: cancers-18-00401.nxml-Table_1-Characteristics
Genes (13): CCND3, U2AF1, MLLT10, MLLT3, ASXL1, PTPN11, KRAS, AFDN, FLT3, SETD2, NRAS, ELL, WT1
